Source: Rummagene, which extracts columns of genes from supplementary tables. Genes are given as human symbols even where the study used another organism, and not in the table's order.

Genes (9): F2 ATP5PF F5 F12 F3 F10 F8 F9 F7
Column: v1.xml-Table_II-Function

Genes (6): F5 ATP5PF F8 F7 F3 F2
Column: v1.xml-Table_III-Function

Genes (7): F3 F2 F5 F7 F11 F8 ATP5PF
Column: v1.xml-Table_IV-Function; v1.xml-Table_VI-Function

Genes (10): ATP5PF F7 F12 F11 F10 F2 F3 F9 F8 F5
Column: v1.xml-Table_V-Function

Paper: PMC5695081
